Paper: PMC7681206
Source: Rummagene, which extracts columns of genes from supplementary tables. Genes are given as human symbols even where the study used another organism, and not in the table's order.

Column: ol-21-01-12264.nxml--Top_mutated_genes
Caption: methylation of numerous other genes in cfDNA has also been reported in GC (83–86) (**Table V**)  Methyated genes with limited sample sizes and method variantsBiomarker candidateZic1RASSF10RNF180SFRP1IRX1CYP26B1+KCNA4SLC19A3FAM5C/MYLKATP4BXAF1SOX17SPG20FLNC/THBS1/UCHL1/DLEC1OSR2/VAV3/PPFIA3TFPI2
Genes (22): HMCN1, SETD2, TAF1, RPL5, CDKN2A, DCHS2, TP53, ABCA13, CDH1, PTEN, ROBO1, MUC16, GNAS, PCLO, LAMA1, SMAD4, KMT2C, TTN, SYNE1, OBSCN, MLH1, DNAH11

Column: ol-21-01-12264.nxml--Unnamed_1
Genes (10): SFRP1, XAF1, RNF180, SPART, RASSF10, SOX17, TFPI2, SLC19A3, IRX1, ATP4B
